Paper: PMC8461180
Source: Rummagene, which extracts columns of genes from supplementary tables. Genes are given as human symbols even where the study used another organism, and not in the table's order.

Column: Table_1.docx-0-Unnamed_0
Caption: 0.011. No significant correlations were found between age and the other CSF molecules analyzed (**Supplementary Table**)  Click here for additional data file
Genes (14): CCL5 IL7 IL9 CXCL10 IL10 IL15 IL13 IL2 IL4 TNF IL1RN IL5 IL17A IL6
